Source: Rummagene, which extracts columns of genes from supplementary tables. Genes are given as human symbols even where the study used another organism, and not in the table's order.

Genes (321): ABCC3 ABCC4 ABHD5 ABLIM1 ADAM8 ADAMTS5 ADH1B ADIRF AHNAK ALDH1A1 ALDOA ALOX5 AMBP ANAPC11 ANO10 ANXA7 AP3S1 APBB1IP APC APOE AQP1 AQP10 ARHGDIB ARPC1B ATP2B1 ATP2B2 ATP6V1A ATP6V1H B3GALNT1 B3GALT2 B3GNT3 B4GALT1 BAAT BCAP31 BDKRB2 BDNF BLNK BMX BNIP2 BPNT2 C11orf86 C5 C8orf82 CACNA1H CALCRL CALHM1 CAPZB CAT CBFB CBS CCL3 CCT7 CD160 CD163 CD27 CD46 CD80 CDC20 CDCP1 CEBPB CELF6 CEP192 CFP CGN CHGB CKS2 CLDN8 COL6A1 COPS2 COTL1 COX7C COX8A CPEB2 CROT CSF1R CTXN1 CXXC4 CYB5A DAD1 DDX17 DEPP1 DHX58 DIPK1C DISC1 DLC1 DNAJB6 DUSP5 DYNLL1 DZIP3 EDEM3 EEF1A2 EFHC1 EHMT2 EIF2S3 ELP2 ENPP5 EP300 EPB41 EPHA7 ERCC1 ERI3 ERN2 EXOC6 FAAP100 FAM162A FBL FGD6 FGF18 FHL1 FKBP1A FNBP1 FRZB FSTL3 GCH1 GDAP1 GIP GLDC GNAI3 GOLGA1 GP9 GPR161 GRIN1 HAND2 HAX1 HBP1 HDLBP HEPH HGSNAT HIF3A HIP1 HIPK1 HLA-DRA HOXA5 HR HRAS HTATIP2 HYAL2 HYAL3 IFI6 IFITM3 IFNA6 IFNB1 IFNGR1 IL12B IL15 INS IRF4 ITGAM ITGB7 ITPR1 JAZF1 KDM3A KIF14 KIF1B KLF2 KLF3 KMT2A KMT5C KPNA3 LBH LCN2 LDAF1 LDHB LEO1 LHX1 LHX5 LRR1 LSM14A LTA LYN LYPLA1 MAPK1 MAPRE1 MBP MEX3C MISP MKI67 MPEG1 MRPL42 MRPL49 MTNR1A MYADM MYO10 MYO1C NAALAD2 NALCN NALF1 NCK2 NDUFS4 NFIL3 NLGN3 NME6 NRXN3 NUDT7 NXPE3 NYAP1 OBSCN OFD1 OMG OPTN OR2S2 OR4D1 ORM1 OSBP2 PACSIN3 PALB2 PARP8 PARVA PCDH8 PCDHA5 PCF11 PDHB PHLPP2 PIK3CB PIK3CD PIK3R6 PIP4K2C PIPOX PLPP3 PML POLG POLRMT PRKCE PRPF8 PTGIR PTPRM PVALB RAB5A RAD9A RAP1B RAP1GAP2 RELCH RGS19 RICTOR RIT2 RNASE3 RNASEL RNF114 ROCK2 RPL24 RPL35 RRS1 RSAD2 RSRC1 RTN3 RTN4RL2 S100A6 S100Z SBF2 SCAMP2 SCIN SCN10A SCO2 SDC4 SDHC SEMA5A SERINC3 SERPINA1 SH2B3 SHCBP1 SKIDA1 SKP2 SLC16A13 SLC17A9 SLC24A2 SLC24A5 SLC7A1 SLC8B1 SLIRP SMOC1 SMOX SPC24 SPTBN5 SRCIN1 SRM SYT14 SYTL4 TGFB1 TGFBR2 TIMM22 TMED1 TMEFF2 TMEM117 TMEM126A TMEM144 TMEM62 TMPRSS11D TNPO3 TNS1 TOGARAM1 TOP1MT TP53BP2 TP63 TRIM29 TRIP6 TRPC4AP TRPC6 TTI2 TUBB2A TUBB4B TWF1 UBAP1 UBE2D2 UGT8 ULK2 URB2 USP18 UTP18 UTRN VCAN VPS35 VSX1 WNK2 WNT2 XBP1 YME1L1 ZCCHC24 ZFYVE28 ZMAT4 ZNF439 ZNF706
Column: EMS117977-supplement-Supplementary_Data2.xlsx-6235_preselected_GeneSets-Unnamed_286
Caption: run the final BubbleMap analysis, we used a total of 24 selected gene sets (**Supplementary Data 2**)

Genes (323): AACS ABCA8 ABCG2 ACAD11 ACKR3 ACVR1 ADAM12 ADAMTSL4 AFAP1 AHSA1 AIF1 ALAS1 ALDH2 ALOX12 ANO4 ANXA5 ANXA8 AOC3 AP1S3 AP5S1 APPL2 ARAP3 ARF4 ARHGAP1 ARHGDIB ARID3C ARL4D ARSJ ASH2L ASPSCR1 ASS1 ATP2B1 ATP5IF1 ATP5MG BAHD1 BAIAP2 BCAP31 BIRC2 BTG1 C2CD2L C6orf132 CA2 CA7 CAB39L CABS1 CACNA1I CALCR CASP9 CASQ2 CAT CCDC127 CCDC78 CCDC85B CCR1 CCR7 CCR9 CD28 CD300A CD48 CD55 CD74 CD9 CD96 CDC42 CDC6 CDKN1A CEACAM6 CEP83 CERS2 CHCHD3 CLSTN2 COL12A1 COL13A1 COX7A2 CRAT CREBBP CRK CRMP1 CSNK2A2 CSTF2 CTCF CTNNA3 CTNNBIP1 CTNNBL1 CUL2 CXCL11 CXCR1 CYB5D2 DAB2 DEFA4 DHX8 DMGDH DNAJC12 DNAJC15 DOC2A DOCK4 EIF3K EIF4G2 ENO1 EPAS1 EPPIN ERCC2 ERP44 ERRFI1 FAM120A FAT4 FBLN2 FN1 FNBP4 FOXF1 FRG1 FUT9 FXYD6 GABARAP GATA3 GCNT2 GNA15 GNS GPNMB GPR85 GREM2 GRIA3 GRK5 GRK6 GSAP H2AZ2 HCK HIC2 HLA-DPB1 HLA-DRB1 HOXC12 HPS3 HSPE1 HTR2B HVCN1 HYAL4 ICE1 IFITM3 IFNA1 IFNA13 IFNA17 IFNA2 IGFBP5 IGFBP7 IGL IL12RB2 IL1R1 IPCEF1 ITGA3 JCHAIN KCNB1 KCNJ8 KEAP1 KIF2C KITLG KLF4 KLK11 KLRK1 LATS2 LDLR LHX9 LIG4 LILRB2 LRCH2 LRRFIP1 LYN MAGEA4 MAMLD1 MAP1LC3B MAP3K1 MBOAT2 MEP1A METTL21A METTL2B MIOS MMP27 MPV17L2 MRPL41 MRPL46 MRPL52 MRPS15 MTPN MYB MYEOV NCF4 NEURL3 NFATC4 NFKBIZ NID1 NIPBL NLGN4Y NOCT NOD2 NOS1 NPHP4 NPM3 NRAP NSF NSMCE1 NXT1 OR2W1 OR4K13 OTP OTUD4 PCDHA3 PCNA PDE7A PDGFB PDLIM5 PFKP PHF6 PIAS1 PICALM PIDD1 PIH1D1 PLA2G6 PLAGL1 PLCG2 PNOC POMGNT1 PPBP PPFIBP1 PPP1R14C PRC1 PRDX4 PRKAR1A PROS1 PRRC2C PSMB2 PTGS2 PTPN2 PTPRE PTPRU PTTG1IP PTX3 PUF60 RAPGEF5 RARRES1 RASSF4 RBM15B RBP5 RETREG3 RHOBTB3 RNF103 RNF128 RPL22L1 RPS19 RPS6KA1 RPS7 RSAD1 RTL3 S100A5 SAA1 SCP2 SCUBE1 SERINC1 SERPINF1 SFRP1 SFRP5 SGK2 SLC11A2 SLC26A5 SLC33A2 SLC35B1 SLC39A13 SLC41A1 SLC61A1 SNRPF SNX4 SORL1 SOS1 SPTBN2 SSH2 SSR3 STAT4 STX7 SWAP70 SYN2 SYNM SYT15 TCTA TERT TFAP2B TFCP2 TGDS TGFB1 THY1 TIMP1 TK2 TM6SF1 TMEM123 TMEM203 TNFSF9 TNIK TPRA1 TRPM4 TRPM7 TSC1 TSPAN12 TUBGCP6 UBB UBE2F UBE2NL USP1 USP25 VANGL1 VAV1 VCP VCX2 VOPP1 VPS13C VPS41 VRK1 WDHD1 WLS WNT4 YJU2B ZFX ZMPSTE24 ZMYND11 ZNF706 ZNF827 ZNRF1
Column: EMS117977-supplement-Supplementary_Data2.xlsx-6235_preselected_GeneSets-Unnamed_287
Caption: run the final BubbleMap analysis, we used a total of 24 selected gene sets (**Supplementary Data 2**)

Genes (316): AAMP ABCA8 ABCC4 ABCF3 ABLIM1 ACOD1 ACOT1 ACOX1 ACP5 ACTB ACTL6A ADAMTS18 ADIPOQ AHNAK AMPH ANKRD40 ANXA8L1 APOA1 APPL1 AQP4 ARF6 ATG14 ATP2B2 ATP5PO BCDIN3D BHLHE40 BMP4 BRCA1 BRIX1 C1R C7 CA5A CACNB3 CAD CALM3 CARD19 CARTPT CASK CASP3 CASQ1 CAV1 CCDC178 CCL3 CCND1 CCND2 CCR7 CD72 CDC14A CDC42 CDO1 CEACAM21 CEP170 CGAS CKMT1B CMAS CNPY2 COL5A1 CSN2 CSNK2B CTNNA1 DDX19A DEF6 DLG2 DLK2 DMRTB1 DRC10 DUSP22 DYNC2H1 E2F2 EFHD2 EGF EGLN2 EHF EML1 ENDOD1 EPN1 ERAP1 ESAM ESR1 EXOC1 EZH2 FECH FFAR2 FGF18 FIGN FLAD1 FLNA FOLR2 FOXG1 FOXN1 FTH1 FXN FZD6 G3BP1 GAB2 GATA5 GFRA1 GLE1 GLRX GM2A GMFB GNB2 GNRHR GPC2 GPM6A GPX4 GRB10 GRIA4 GRK5 GRPEL2 GSK3B GUCA1A HAPLN1 HAVCR2 HBA1 HCK HERC1 HEXIM1 HLA-DOB HMBOX1 HMGB3 HNRNPA0 HNRNPA3 HOOK3 HPCAL1 HPS6 HS3ST3A1 ID1 IFI16 IFIT1 IFNAR1 IGFALS IGFBP3 IKZF1 IMMP2L IMPG1 IQSEC2 IRAG2 IRF2 IRS1 ITGB1 ITIH1 KCNK3 KCNMB3 KITLG KLF4 KNG1 KPNA1 KRT14 KRT16 KRT7 LAMC1 LAPTM5 LDB2 LHX2 LILRB1 LILRB5 LIMS1 LSM7 LYST MAP2 MAP3K14 MAP4K4 MAP7D3 MARCKS MASTL MELK METTL16 MISO1 MORN2 MPC1 MRPL49 MRPS10 MSH6 MTMR11 MTMR12 MVB12A MYADM MYH10 MYO1E NCOA4 NCOR1 NDUFB2 NDUFB9 NDUFC1 NFAT5 NFATC3 NFIA NLGN3 NOLC1 NOP9 NQO1 NR1H4 NREP NRP2 NUP133 ODAM OR2T1 OR4F29 PADI2 PAFAH1B1 PCDHA1 PCDHA4 PCSK1N PDGFB PDIA3 PENK PER2 PFKM PFN3 PGD PHACTR4 PHLDA1 PIK3CD PKD1L2 PKN1 PLCB1 PLCB2 PLP1 PPIA PPM1D PPP2R1A PRKCB PROS1 PRPF4 PRPS2 PRR5L PSD2 PSMA1 PSMB1 PSMB6 PSMD3 PSME3 PTGIR PTK2 PTMA PURB QPCT RAB11FIP2 RAB29 RCN2 RHOU RND3 RNF11 RNLS RPL35A RPRD1A RPS6KB2 RPSA RRAGC RYBP SCO1 SCT SCUBE2 SDHA SEC61G SELENOI SEMA4F SERPINE2 SERTM2 SGK3 SGMS1 SH3KBP1 SHOC2 SLC10A1 SLC22A13 SLC35G1 SLC5A3 SLITRK5 SNX7 SORCS1 SOS2 SP2 SPHK2 SPPL2A SRR ST3GAL6 STAM STOM STT3A SUCLG2 SYNCRIP SYNGR1 SYPL1 TACR1 TAL1 TAPBP TCF12 TDG TECPR1 TG TIMM21 TIPIN TLR3 TM6SF1 TMEM132A TMEM163 TMEM171 TMEM88 TNFRSF12A TNFSF11 TREX1 TRO TSG101 TUBB TUBB4B UPF3A VPS33B VPS35L VWF XAF1 YWHAG ZDHHC3 ZFPM1 ZFPM2 ZNF429
Column: EMS117977-supplement-Supplementary_Data2.xlsx-6235_preselected_GeneSets-Unnamed_288
Caption: run the final BubbleMap analysis, we used a total of 24 selected gene sets (**Supplementary Data 2**)

Genes (321): AASS ABHD12 ACAA1 ACADSB ACAP1 ACSL1 ACTG1 ACTN1 ADAM8 ADAMTS18 ADAR ADCYAP1R1 ADD1 ALKBH5 ALX3 ANKRD13A ANOS1 ANXA1 ANXA11 ANXA4 ANXA9 AP2A1 AP2S1 ARHGEF40 ATP5MC3 ATP5MJ ATP6V0D1 AURKA B3GNT5 BAD BANK1 BAX BCL2L13 BEST1 BEST4 C1orf21 CALCOCO1 CAV1 CCR3 CD40LG CD46 CD69 CD86 CD96 CDK5R1 CDKN2A CFTR CHRNA3 CHST10 CLDN3 CLEC12A CLU COPZ2 CORO1B CPS1 CREB5 CXCL13 CXCL6 CXCR4 CYTH4 DARS2 DBN1 DCTN5 DDRGK1 DEFB124 DHODH DLD DNAJB5 DPP7 DUSP10 DUSP28 E2F7 EDN1 EEIG1 ELMO2 EN2 ERBB4 ESF1 ESPL1 FABP5 FASTK FASTKD4 FFAR4 FGB FGFR4 FHIP1B FOLR2 FRMD4A GADD45A GATA6 GATAD2B GBP7 GEMIN7 GNA11 GNAS GOLGA4 GPAM GRID2IP GSTM5 GSTO2 GUCY1B1 H2BC5 HBEGF HECTD4 HIRA HIVEP3 HYAL1 IDI1 IGF1 IKBKB IL15 IL1A IL4 IMMP1L INHBA IP6K2 IQGAP2 ITGB7 ITIH2 ITPRIPL1 KCNIP4 KCNK1 KCNK2 KDM3B KIF22 KIF23 KLF5 KRI1 LAMP2 LASP1 LAT2 LDLR LELP1 LGALS1 LGALS14 LGALS3 LOXL1 LTB4R LYST MAGED1 MAGI2 MAP1A MAPK7 MAPKAPK3 MCF2L MCM6 MED6 MELK MESP1 MFAP3 MFSD6 MGMT MICAL3 MINPP1 MMP10 MOCS3 MRE11 MRPS23 MRPS6 MTMR3 MYB MYH13 MYOF NANS NAV2 NCDN NDST4 NDUFS8 NEDD4L NET1 NFATC3 NME7 NONO NOP58 NPC2 NRDC NT5DC1 NTN1 OAS1 OBP2B OLA1 OR2H1 OR7E24 P2RX7 PACRG PADI6 PAFAH1B2 PAK6 PAXBP1 PCDH9 PDGFC PEX2 PFKFB4 PGBD5 PGM5 PHACTR4 PITX1 PLA2G15 PLA2G4A PLAT PLAUR PLD2 PLIN2 PLS3 PMCH PMPCA POPDC1 PPARGC1A PPM1E PPP1R12A PPP1R8 PPP2CA PPP3CC PRDX1 PREPL PRKAA1 PRKD1 PRUNE1 PSMB9 PSMC2 PTGR1 PTGS1 PTPN1 PTTG1 RAB22A RAB25 RAB5B RANBP9 RARA RBSN RC3H2 RELB RELT RETREG1 RHOD RHOF RNASE3 RND1 RPS3 RPS3A RXRB SAMD9L SBF2 SCHIP1 SCTR SCUBE3 SEC24D SEPHS2 SH2D1A SIX2 SIX5 SLC11A1 SLC12A2 SLC12A5 SLC18A2 SLC25A15 SLC25A21 SLC26A5 SLC38A3 SLC43A3 SLC8A1 SMAD6 SMC2 SMPD3 SMYD1 SNF8 SNX11 SOD2 SPINT1 SPTA1 SPTB SRSF7 SRSF8 SSNA1 STARD10 STEAP1B STK10 STOM STRN3 STX16 STXBP1 SUCLG2 SYBU TAC1 TAGLN2 TAP1 TBXA2R TCF12 TERF2IP TESPA1 TFRC TGFBI THSD7A TIMMDC1 TLR2 TM4SF4 TNFRSF21 TNFSF8 TRAF3IP2 TRIM22 TRMT6 TRPM6 UBAP2L UBB UBE2B UBE2G2 UBE2H UBE2V1 UBR5 UFD1 UGDH USP7 UTRN VDAC3 XCL1 YTHDC1 YWHAE YWHAZ ZBTB11 ZMIZ1 ZNF683
Column: EMS117977-supplement-Supplementary_Data2.xlsx-6235_preselected_GeneSets-Unnamed_289
Caption: run the final BubbleMap analysis, we used a total of 24 selected gene sets (**Supplementary Data 2**)

Genes (315): ABR ADAM19 ADRA1D AFG3L2 AKAP1 AKAP10 ALDOB ANO4 ANP32E ANXA4 ANXA7 APOBEC3G ARPC1B ATF4 ATF5 ATP13A4 AVPR2 B4GALT1 BAIAP2L1 BAZ2B BCL2 BCL3 BDKRB2 BEX1 BICRAL BIRC2 BLCAP BMF BRICD5 BUB1 C11orf87 C1QA CAD CALB2 CALR CAPS CCDC107 CCDC171 CCL19 CCL2 CCR7 CD1D CD47 CD79A CDKN1B CEACAM6 CENPU CFTR CHKB CHMP2B CLDN2 CLDN3 COX10 COX6A1 COX7B COX7C CPQ CREBRF CRISP3 CRYAB CRYZ CST6 CYB5R4 DACH1 DAG1 DCTN4 DHRS3 DHX38 DIAPH1 DIMT1 DKK1 DMD DNM1 DOCK6 DPP6 DYNLL1 DYRK3 EBF1 EIF2B3 EIF3M ELANE ELN EOLA2 EPPIN ERBB4 ERCC6L ESPN ESR1 ESYT3 F10 F7 FAM229B FAM234B FKBP1A FOXN4 FYN GABRG2 GFM2 GFPT1 GMFG GNL3L GOLGA4 GRIN3B H3C8 H6PD HAPSTR1 HEPACAM HHIP HLA-DPA1 HLA-E HS3ST2 IER5 IFNA5 IFT57 IGDCC4 IGF2R IGFBP2 IL18 IL6R IPMK IRAK4 IREB2 IRF3 ITGA2 ITIH3 ITPKB ITPR3 IVL JAZF1 KIF14 KLF5 KMT5A LCP1 LDHC LDLRAD4 LHFPL1 LLGL1 LMO3 LPO LPXN LRRK2 LSS LYVE1 MAML3 MAP3K12 METAP1 MFAP2 MICU1 MOB3B MPC1 MRPL23 MRPL33 MRPL46 MRPS10 MTMR14 MTO1 MTTP MYCL MYO1H MYO7A MYOC NAP1L1 NCAM1 NCKAP1L NDUFA12 NFKBIA NID1 NIPBL NRSN1 NUP35 NXPH4 NYAP1 OR10G4 OR1L3 ORM1 P2RX1 P2RX4 PAFAH1B2 PARD6B PAX2 PCDHA5 PCNA PDP1 PDPK1 PFN1 PGCKA1 PICALM PIK3CB PITX2 PLA2G10 PLAAT3 PLPP7 PMM1 POLR2F POSTN POU6F2 PPARGC1A PPFIA3 PPIA PPP1R1B PPP2CB PPP2R2A PPP3CA PPP3CC PPP3R1 PPT1 PRNP PSMA5 PSMB2 PSMD12 PSMG2 PTGER1 PTGER3 PTPRE RAB11FIP5 RAB30 RAC1 RAP1GAP2 RARB RASA4 RBFOX1 RBPMS RCN1 RFC1 RGCC RHOBTB3 RIPOR1 RNF141 RNF150 RNLS RREB1 RUFY1 S100A11 S100A7A SAMD8 SARM1 SBF2 SEC22B SELENOI SEMA6A SEPTIN4 SERPINB8 SEZ6L2 SFRP1 SHANK3 SIRT2 SKIL SKP1 SLC19A2 SLC1A4 SLC4A7 SLC7A5 SLFN12 SNX16 SNX8 SOS1 SP4 SPINT3 SPRY1 SPTAN1 SRPK2 SRR SRRM4 STAC STK39 SYCP1 SYNGR1 SYNM SYT2 TACR1 TAL1 TANGO2 TAS2R45 TCF3 TGIF2 TLN2 TMEM45B TMEM87A TNFRSF11B TNFRSF13C TNRC18 TNRC6B TRAF6 TRIM2 TRIM52 TRIM62 TRIM72 TSGA13 TSPYL2 TTN TTPA TXNIP TYMS UBB UBE2N UBE4B USB1 USP35 USP40 VCAM1 VDR VEGFA VLDLR VTI1B WASL WDR5B WDR73 WIPF1 WIPI2 XCL2 ZACN ZBP1 ZNF492 ZNF646 ZNF703
Column: EMS117977-supplement-Supplementary_Data2.xlsx-6235_preselected_GeneSets-Unnamed_290
Caption: run the final BubbleMap analysis, we used a total of 24 selected gene sets (**Supplementary Data 2**)

Genes (307): ABCD3 ABI3BP ACP4 ACSL1 ACTBL2 ACTN1 ACVR1 ACVR2A ADGRL1 AFAP1 AHNAK AIM2 AKR1C2 AMD1 ANXA1 AP2A1 APC APOA1 AQP3 ARPC3 ASS1 ATP2B4 ATP5F1B ATP5PF ATP7A AXIN1 B4GALT1 BAHD1 BAX BBC3 BBS12 BCL2L1 BCL7B BID BLOC1S6 BUB1 BZW2 C1QB C6orf120 C6orf58 CACNA1E CARD9 CARMIL2 CAST CCDC107 CCDC83 CCL19 CCL3 CCL5 CCN2 CCND3 CCNE2 CD22 CD40 CDC23 CDC42EP5 CDC6 CDK5 CDK5R2 CDKN1A CDKN1B CDKN2C CEP95 CHCHD3 CHD5 CLASP2 CLK3 COX10 COX5B CRYAB CSPG5 CSRP2 CTBP1 CTBS CTSB CTTNBP2NL CXCL9 CYP24A1 CYP46A1 CYTIP DCANP1 DCN DCTPP1 DGKA DGUOK DISC1 DNMT1 DPYSL3 DTNBP1 DYNC1I1 EBPL ECHDC3 EDIL3 EFNB2 EIF4EBP2 ELANE ENPP5 ERBIN ERN1 ESPL1 ETV3 FAM193B FARP1 FKBP11 FOXO3 FOXO4 FRMPD4 GALT GART GBP2 GFPT2 GGTA1 GJA3 GOT2 GPR158 GRTP1 GSTK1 GZMK H4C9 HCK HEG1 HIVEP2 HLA-DQB1 HNF1B HYOU1 ICAM1 IDH1 IQGAP2 IRAK1 IRF2BP1 ITIH4 ITPKB ITPR1 JMJD1C JUP KANK1 KATNA1 KCNJ10 KCNQ2 KHK KITLG KLC2 KLHDC3 KLRC3 LAG3 LCK LCP1 LFNG LITAF LMX1A LPL LST1 LTBP1 LYN MAL MAP4K5 MAPK1 MARCHF1 MCUB MEIS3 MITD1 MMP16 MMP26 MOB3B MOCS3 MORN2 MRPL24 MRPS30 MSN MX1 MYO1H NACA NAV1 NCAPH2 NCF2 NDUFS2 NDUFS8 NEDD4 NEDD4L NKAP NLRC3 NMT1 NR2F2 NRG1 NUDT1 NUP54 OGG1 OR1L1 OR3A2 OR5H6 OSGEP OSR2 OXR1 P4HA1 PAFAH1B1 PAK2 PCDH8 PDE4D PHF20L1 PIK3R2 PIP4P1 PKM PLA2R1 PLAU PNLIPRP3 POLR2A PPEF2 PPFIBP2 PPM1A PPP1R13B PPP1R3C PPP2R1A PRB1 PRDM1 PRKCD PRR15 PSAT1 PSMB8 PSMD13 PTGER3 PTGES2 PWP1 PYGM PZP RAB32 RAPGEF4 RARRES2 RBM12B RBM5 RBMS3 RBX1 RDX RGS4 RHBDF2 RIMS3 RNF139 RNF145 RPL24 RPS27 S100A11 SCAND3 SCCPDH SENP6 SESN3 SFRP1 SFRP2 SGF29 SIK3 SIN3A SLC16A12 SLC22A23 SLC25A10 SLC25A32 SLC25A4 SLC25A44 SLC35F5 SLC7A9 SLPI SMAD1 SMTN SNCA SNX24 SOX1 SOX21 SPRY4 SPTB SRC SRP19 SRP68 SRSF7 STAC STARD10 STXBP5 TAGLN TARS2 TC2N TDRD7 TGM2 TLR2 TLX3 TMEM129 TMEM175 TMEM200B TNFSF11 TPM3 TRAFD1 TSPAN7 TSPYL1 TUFT1 UBA3 UBE2G2 UCN UEVLD UNC13D URB2 USP2 USP6 UST VIM VPS45 WDR77 WNT3A WNT5A XPOT ZC3H12C ZG16B ZYX
Column: EMS117977-supplement-Supplementary_Data2.xlsx-6235_preselected_GeneSets-Unnamed_291
Caption: run the final BubbleMap analysis, we used a total of 24 selected gene sets (**Supplementary Data 2**)

Genes (313): ACAD11 ACR ADAMTS13 AHNAK2 AHR AKAP9 ALDH3B2 ANGPTL2 ANXA1 APOC1 APOE ARID4A ASNS ASPHD2 ATG7 ATP1B1 B2M BAIAP2 BCL9L BIRC3 BMX BNIP3L BUB1B C1QC C1orf50 CAMK2D CAPN9 CCK CCL3L1 CCNI CCR5 CCT7 CD274 CD2BP2 CD300C CD46 CD6 CDC16 CDCA3 CDKN2A CEP192 CES1 CHMP1B CKLF CLIP4 CLTA CNKSR2 CNOT12 COIL COL18A1 COL5A3 COPS8 COQ3 COX7B2 CREG2 CRK CRLF3 CTDSPL2 CTPS1 CTSZ CUL1 CXCL5 CXCL9 CXCR5 DDA1 DIP2B DIS3L DNAJC15 DNPH1 DRD5 DTNBP1 ECT2 EDN3 EGF EGLN2 EHD3 EIF2AK4 ENO1 EPDR1 EVA1A EXOC6B FAM117A FARS2 FHOD1 FMR1 FOXN3 FOXP1 FREM2 FYN FZD9 GABRP GARIN1B GATA1 GFI1 GFPT1 GHR GLRB GMFB GPX1 GRIN3B GRK5 GTF2A1 GTPBP6 H2AZ2 H3C3 HBG1 HIVEP1 HLA-DRB5 HLCS HMGN5 HRG HS3ST4 HSPA8 HSPD1 HYAL2 IDO1 IFI27L2 IFNA8 IL1R1 IL27RA IL4 IRAG2 IRF2BPL ITGA11 ITGAV ITGB2 ITIH5 JAK2 KAT2B KATNB1 KCNE2 KCNIP1 KCNJ10 KCNK3 KEAP1 KIAA1586 KLHDC10 KPNB1 KRTCAP2 KTN1 LCK LCP1 LDHA LEF1 LGI4 LIN28A LIPC LOXL2 LRRK2 LUC7L3 MACROH2A1 MAP2K4 MAP3K1 MAP3K14 MAPK1 MAX MBNL2 MCTP2 MDK METTL15 MFF MMAA MON2 MRPL11 MRPL23 MRPS12 MRPS6 MTOR MUC16 MYO1D MYZAP NAPSA NAV2 NAV3 NBL1 NDRG4 NECTIN2 NF2 NIBAN3 NLRC4 NLRP12 NOP58 NPRL2 NRGN NUDT1 NUP85 OR1J2 OR4C5 OR51E2 OR5H2 OTUB2 OTUD4 P2RX1 P2RX7 PCBP4 PCDHA1 PDXP PER3 PEX7 PFKFB3 PGAM1 PHLDB1 PI3 PIK3R1 PIK3R3 PLAAT3 PLAU PLEC PLEK2 PPARA PPARGC1B PPP1CA PPP2R1B PREX1 PRRT2 PSMD4 PSME3 PTCH2 PTPRT RAB25 RBM33 RBM47 RBMS1 RBPMS RDH11 RET RHOC RNASEL RPL39 RPS23 RRP1 RRP1B RTBDN S100A16 SAA1 SCAMP5 SENP5 SERPINB2 SERPINB5 SERPINE1 SEZ6L2 SFRP4 SFXN3 SH2D3C SHISAL2A SIRT2 SLC12A8 SLC22A23 SLC25A36 SLC25A5 SLC26A2 SLC27A2 SLC27A6 SLC5A7 SLC6A14 SLC6A6 SNN SNX3 SOX10 SOX2 SPTBN1 SPTSSA SRCAP ST6GALNAC2 STAB2 STIM1 STX10 STX11 STXBP5L SUB1 SVOP SYT5 SYTL2 TAS1R1 TCF15 TFAP2C TFE3 TFRC TGFB1 THAP3 TIMM50 TJP2 TKT TLR4 TLR9 TM2D1 TMBIM1 TMC6 TMEM106C TMEM9B TOP2A TRAF3 TRH TRIM64 TRPT1 TSC22D3 TSEN34 TSPAN6 TXN TYROBP U2AF1L4 UBE3C UBR5 USP51 VAMP8 VAPB VEGFB WIPF3 ZBTB10 ZC3HAV1 ZDHHC5 ZFHX4 ZMPSTE24
Column: EMS117977-supplement-Supplementary_Data2.xlsx-6235_preselected_GeneSets-Unnamed_292
Caption: run the final BubbleMap analysis, we used a total of 24 selected gene sets (**Supplementary Data 2**)

Genes (312): ABCC8 ABHD14A ABI3BP ACOX2 ADGRA2 ADGRL4 AK9 AKT1 ALKAL2 ANAPC2 ANXA2 AP2S1 APCDD1 APMAP APOA4 APOE APRT ARHGAP1 ARHGEF15 ARPC4 ATP2B2 ATP5PO BAG5 BCKDHB BET1 BLID BMP2 BPIFB1 BUB3 C1QC C1QL1 C1orf21 C1orf210 C3orf52 C7 C9orf72 CA12 CASZ1 CAT CCKAR CCL1 CCL4 CCL5 CCNA2 CCNF CD37 CD3G CD47 CD6 CD63 CDC42EP3 CDK20 CEBPA CELF4 CEP57 CEP83 CHN1 CIB1 CLDN10 CLDN12 CLDN5 CLSTN3 COL18A1 CORO1C COX8A CR1 CREBL2 CRNKL1 CSRP3 CUEDC1 CXCL16 CXCL17 CYB5A DAB2 DAG1 DCLK2 DCN DEFA4 DGKD DNAJC1 DNAJC13 DNAJC15 EFCC1 EFR3A EIF3J EIF6 EMX1 EPAS1 EPHA2 EPHB6 EPS8L1 EXOC3L4 FADS3 FAM13A FAM8A1 FCHO1 FIP1L1 FLNB FRK FZD5 FZD7 GABRA4 GATA2 GBGT1 GCHFR GDPD5 GEM GHRH GJA4 GLI3 GPR33 GPS2 GPX1 GRIN3A GRN GSTO1 GTPBP4 H2AZ1 HES6 HIF1A HMCN2 HOXD13 HSPE1 HTR3B HTR3D HTR7 HYAL2 IFI16 IFNG IKZF4 IL17A IL4I1 IL6R IL9 IMMP1L INPP4B INSIG2 IRAK3 ISL1 ITIH1 ITIH6 ITPKB KCNAB2 KCNE2 KCTD10 KIF3B KL KLF5 KLF6 KRT23 KRT7 LAMA3 LAX1 LGALS3BP LMO1 LMO7 LONP1 LY86 MAD2L1 MAP1B MAP4K2 MAPKAPK3 MARCKS MATN3 MAVS MCM4 MCOLN1 MDFI MEF2C MMP9 MRGPRX4 MRPL39 MRPS17 MRPS30 MSI1 MSRB2 MT1B MTRF1L MYL6B MYT1L NAGA NDUFAF5 NDUFS1 NFATC3 NIBAN1 NKAP NLK NLRP3 NME2 NOP56 NR1H2 NRXN1 NXPH3 OR4K5 OXTR PACSIN2 PCDH9 PDCL PF4 PFN4 PGLYRP2 PHACTR3 PIGV PIK3CA PIK3CD PIK3CG PITX2 PLCD1 PLCG2 PLCL2 PLPP4 PMAIP1 POLE3 POLR2B POLR2C POLR3G PON2 POU2F2 PPIL1 PPP1R9B PPP2R2A PPP2R5A PRKACA PRSS1 PRUNE2 PSMB3 PSMC1 PSMF1 PTGER2 PTGIS PTK2 RAB14 RAB24 RAB3D RBP5 RGS22 RNF144B RPLP2 RPS5 RSBN1 RTRAF RYBP SANBR SDC2 SECISBP2L SEMA6D SERPINE1 SFN SFRP5 SH3BP5 SH3TC2 SH3YL1 SHC1 SLC10A3 SLC12A5 SLC18A2 SLC1A5 SLC25A38 SLC25A44 SLC25A48 SLC35A2 SLC6A8 SMC6 SNAPC1 SNRNP70 SNTA1 SNX12 SOCS2 SOX18 SPACA7 SPCS1 SPHK1 SPOCD1 SPRTN SPTBN2 SRGN SRSF5 SRXN1 STIL STX3 SUMO2 TAB3 TAS2R16 TASP1 TBX2 TERF1 TF TGFA TGFBI TICAM1 TMEM140 TMEM147 TNFSF4 TOR1A TP53BP1 TPD52L1 TRIM25 TULP4 TXNDC5 UBE2R2 UNKL USO1 VCF1 VPS13C WBP11 WDFY3 XIRP1 ZFYVE1 ZNF662 ZNF703 ZNF721 ZNFX1
Column: EMS117977-supplement-Supplementary_Data2.xlsx-6235_preselected_GeneSets-Unnamed_293
Caption: run the final BubbleMap analysis, we used a total of 24 selected gene sets (**Supplementary Data 2**)

Genes (305): ABCB11 ACR ACTL6A ACTR3 ADAMTS8 AFF4 AFG1L AKT3 ALDOA ALK ANGPTL6 ANKRD49 ANO6 ANXA2 AP2S1 APC2 APOBEC3G ARAP3 ASB1 ATP1B1 ATP5F1A ATXN1 B2M BACE2 BCL6 BDNF BIK BLNK C19orf33 C1QL2 CAPN11 CARD19 CCL19 CCL5 CCNA1 CCNF CCR10 CCT4 CCT6A CD226 CD5L CDC42EP1 CENPF CENPM CEP72 CETN3 CHGA CKS2 CNMD COBLL1 COL3A1 COL4A3 CSTA CYB5A CYFIP2 DAG1 DAP3 DBF4 DCC DCTN4 DEFB116 DGKG DIP2A DLGAP5 DNAJC11 DNMT1 DNPH1 DPYSL3 DSG3 DSP DTX2 E2F5 EBI3 EDN3 EGR2 EHD3 EOGT EPHB3 ERO1A EXT2 F2 FAHD1 FAM180A FASN FBXO2 FETUB FGR FOSL2 FRS2 FSCN1 GAD2 GBX2 GHRHR GJA5 GNG7 GOLGA2 GPC1 GPD1L GPR150 GRAMD2B GRINA GSKIP HDAC9 HFE HGSNAT HLA-DRB4 HMGN1 HP HTR1A IBTK IFNLR1 IFRD1 IGFBP1 IL22RA1 IL27 INPP4A IQCF1 IRS2 ITGA4 ITPKB ITPR2 KAZALD1 KCNJ8 KCNT2 KCNV1 KIAA0232 KIAA0825 KIF15 KLF2 KLF3 KLF7 KLHL28 KLK1 KPNA1 KRAS KRT1 KRT6A KYNU LACTB2 LAD1 LAMA2 LDLRAD3 LENG8 LGALS1 LGALS9 LGI3 LGR4 LIMK2 LIN28A LITAF LOXL4 LPP LRP1 LRRC75B LUC7L LY6D LYSMD2 LZTS2 MANF MAP1A MAP2K4 MBD3 MCF2L MCM2 MED13L MIER2 MIP MLLT11 MLN MRPL21 MSTN MTARC1 MTFMT MTFR1 MUC1 MX1 MXRA7 NDUFB1 NDUFC2 NEDD9 NFKBIA NME3 NNMT NOX4 NRARP NRM OPRM1 OR51G1 ORC1 OSBPL2 OTP OXT P4HA2 PAPLN PARP1 PC PGC PHF8 PICALM PIK3R4 PILRB PIP4K2B PLA2G6 PLCB1 PLEKHA2 PLLP PMEPA1 PPFIA4 PPP1R15A PPP2R5B PPP3R1 PRDX3 PRICKLE1 PRIM1 PRKAR2B PROC PRRG2 PRSS2 PSMC5 PTMS PXK PXMP2 RAD51C RAMAC RBM15B RBPMS RCN1 RECQL RESF1 RIN1 RIPOR2 RNF111 RNPEP RPL18A RPS28 RRS1 RSPH9 RTCB S1PR3 SAMD9L SCNN1G SCP2 SEC63 SERPINA6 SERPINB10 SERPINB9 SERPINF2 SEZ6 SFRP1 SHH SKAP2 SLC1A1 SLC22A11 SLC25A28 SLC25A5 SLC26A7 SLC35B1 SLC6A14 SNX6 SQSTM1 SRC SSTR1 ST3GAL2 STK39 STRA6 SUMO2 SYNM TAAR8 TACR2 TCIRG1 TCL1A TERF2 TMCO6 TMPRSS2 TNFSF14 TNFSF4 TNFSF9 TNS3 TOR1B TP53INP1 TSPAN6 TTC28 TTC7A TUBA1A TVP23A TYRP1 UBE2B UBE2N UBE2W UBXN10 UXS1 VDAC3 VIP VPS25 VPS45 WARS1 WIPI1 XAB2 XBP1 XK YIPF7 YWHAQ ZFAND3 ZFPM2 ZSCAN29
Column: EMS117977-supplement-Supplementary_Data2.xlsx-6235_preselected_GeneSets-Unnamed_294
Caption: run the final BubbleMap analysis, we used a total of 24 selected gene sets (**Supplementary Data 2**)

Genes (305): ABHD14A ABI2 ACSM2B ADAMTS5 ADGRV1 ADRA1B AGT AHCYL1 AKR1C1 ALDH5A1 AP2A1 APBA1 ARFGEF1 ARL13B ASS1 ATAT1 ATL3 ATOH8 ATP1A2 ATP6V0B ATP6V1F ATP7A AZIN1 BAMBI BANK1 BCL11A BGN BLVRB BTRC C16orf54 C1QBP C1QL3 C20orf141 CACNA1D CAD CARD18 CARD8 CASK CBLN2 CCL7 CCN5 CCNB1 CCR1 CCR7 CDK16 CDKN2B CENPE CFAP263 CHGA CIB1 CLDN12 CLIP4 CLTC CLUL1 CMTM8 CNNM4 CNTLN COMT CPD CRCP CRIM1 CSPG5 CSTF2T CUTC CXCL11 CXCL12 DAZAP1 DBP DDX60 DEF6 DHFR2 DISP3 DNAJC16 DOC2A DRC2 DYNLT4 DYRK3 EOMES EP300 EPB41L2 EPRS1 ERLIN1 ETV5 FABP3 FAM120A FAM3D FAM43A FARP1 FCER1G FCN2 FFAR1 FGR FLT1 FN1 FSHR FST FTSJ3 FUS FXYD2 GABPA GADL1 GAGE2D GALNT1 GALNT7 GBP4 GCC2 GGT5 GHSR GMNN GOLGA1 GOLGA7 GRB2 GRHPR GRIA3 H3C4 HIGD2A HOXA1 HPN HSF1 HSPA1B HSPE1 HYAL2 IL10 IL1RAP IL36RN IMPG2 INCENP INHBA ISG20 JAK2 KANK1 KANSL1L KCNA1 KCNJ15 KIF18B KIT KMT5C KNG1 KRT12 KRT15 L1CAM LAMP2 LGALSL LIF LITAF LLGL1 LMNA LPXN LY96 M6PR MAPRE3 MARCHF7 MBD3 MBNL2 MED1 MMP24 MORN2 MRPS21 MSMO1 MTNAP1 MTRFR MYBL2 MYH10 NCAPG NCF2 NCOR1 NDUFS6 NEUROD1 NKX2-8 NLGN2 NLGN3 NLRC4 NOL3 NRXN3 NSD1 NSG2 NUAK2 NUCB1 NUP54 OCRL OPRD1 OR51B4 ORM1 OSM OTC PAFAH1B3 PCP4 PDHA2 PER1 PFKFB3 PGA5 PHETA2 PIAS4 PIK3CB PIK3R3 PKNOX2 PLPPR5 PLXNA2 POLR2J PPARGC1A PPL PPM1E PPP1R18 PPP2R5C PRDX6 PRG2 PRKACA PRKDC PRNP PSMB4 PSMC2 PSMD12 PTPN7 PYDC1 RAB15 RAB5A RANBP1 RAPGEF4 RAPGEF5 RASA1 RASGRP1 RHOT1 RORA RPL18A RPS27L RRAGB RRAS S100A14 SBDS SCN11A SDCBP2 SELENON SERPING1 SERPINH1 SFR1 SFXN2 SH3BP5 SHC1 SIRT5 SLC16A9 SLC1A5 SLC26A1 SLC27A1 SLC35F5 SLC51A SLF2 SMC5 SND1 SNX12 SNX20 SOCS5 SOD1 SOS1 SPTBN1 SREBF1 SRF SRPX SRSF11 SRSF5 STOML2 SUPT3H SYNE1 TADA3 TAF4B TAF9B TAOK2 TAS2R8 TCHH TENT5A TERT THAP10 TICAM2 TLCD3B TMEM131 TMEM230 TNFAIP1 TNFSF14 TOB2 TONSL TPPP3 TSC22D3 TSKU TTC39C TTLL7 TTYH1 TUBA4A TUBB2A TYROBP UBA52 UBAC2 UBR5 UCK2 UXT VAMP1 VAX2 VBP1 VWA5A WNT16 XBP1 XKR4 YTHDC1 ZBTB7C ZNF764 ZP3 ZUP1
Column: EMS117977-supplement-Supplementary_Data2.xlsx-6235_preselected_GeneSets-Unnamed_295
Caption: run the final BubbleMap analysis, we used a total of 24 selected gene sets (**Supplementary Data 2**)

Genes (293): ACTL6A ACTN1 ACTR3 ADCYAP1R1 ADGRF5 AIDA AKR1B1 ALDH7A1 ANKRA2 ANXA6 APBB2 APOBR APPL1 ARAF ARMC3 ARRDC3 ATP13A3 ATP1A3 BAD BANP BAZ2B BCL3 BEX2 BICD2 BPHL BTAF1 C11orf96 C19orf44 C1QL4 C2orf69 C3 CAMKMT CARD18 CBX6 CCL11 CCND2 CCNDBP1 CD79B CDC42EP5 CDC50A CDH2 CDK2 CDKN1B CELF6 CEP89 CFL2 CHD7 CHI3L1 CITED4 CLIC5 CMA1 CNKSR1 COL3A1 COLEC12 CPE CPS1 CREB3L1 CRISP1 CRKL CSNK2A2 CTNNB1 CTNNBIP1 CTSK CTTNBP2 CXCL10 CXCL5 CXCR4 CXCR5 DAB2 DCP2 DCTN1 DDX51 DEFA4 DKK2 DLGAP5 DLX1 DMTF1 DNAAF9 DOK7 DPF2 DUSP2 DUSP5 ECHS1 EDNRA EEF1A1 EEF2K EFNB1 EGF EGLN1 EIF4E ENPP2 EPHA3 ERC1 ETFB ETV1 FAM171A1 FAP FHOD1 FN1 FZD2 GCH1 GEMIN7 GIP GIPC1 GLCE GLI3 GPR158 GPX4 GRHL3 GRM7 GSK3B GULP1 GYPE H3C11 HAVCR2 HES1 HFM1 HIBADH HIF1AN HOMER1 HOXA2 HSPA9 ICAM2 IER3 IFITM1 IFITM3 IFNA14 IFNG IGF1 IGF2BP1 IGSF1 IL7R IREB2 IRX2 ITGB3BP JAK1 JMJD1C KCNC3 KCNE1 KCNK3 KCNN2 KCNQ1 KIF11 KLHL27 KRAS KY LANCL3 LGALS1 LIN7C LMF1 LPAR1 LPAR6 LPO LRRC4B LSM12 MAD2L2 MAN1A2 MATN1 MCL1 MED22 MEFV METTL4 MIXL1 MMP10 MMP11 MMP7 MN1 MPP7 MPZL3 MRM1 MRPL20 MST1R MTPAP MUL1 MXD3 NCALD NDUFB3 NDUFV2 NEBL NECAB3 NFAT5 NHLH2 NINJ2 NKX3-1 NMI NOS1 NPS NUDT15 NUP153 OGFOD1 OR51B2 OSTC P2RX3 P2RY2 P4HB PDGFA PDGFC PDGFD PDGFRB PDLIM5 PDLIM7 PELI1 PEX5L PIK3AP1 PIK3CG PIK3IP1 PLBD1 PLET1 PLOD3 PMEL PML POLR3H PPP1R16B PPP2R5D PRDM4 PRKD2 PRRG3 PSMA3 PSMC5 PTEN PTK2B PTPRB RABEP2 RARB RBPMS RCN2 RCN3 RHOA RNF125 RPS27L RTL3 S100A9 SAMTOR SAR1B SBF1 SEC14L1 SGMS2 SKIC8 SLAMF6 SLC16A1 SLC25A22 SLC25A26 SLC25A3 SLC25A33 SLC25A46 SLC34A1 SLC5A1 SLCO3A1 SNX18 SP2 SPATA19 SPINK8 SPOCK1 SPPL2B SRPX SSB SV2A SYK SYT4 TAB2 TAC1 TCF4 TCHHL1 TENT5B TFDP1 TIMM13 TIMM23 TMEM106A TMEM109 TNF TNFRSF11B TOP2A TRAF3IP3 TRIB1 TRIM28 TRPM6 TSC22D3 TTC9 U2AF1L4 USP48 UTP15 VAMP7 VPS13C VWA1 WASF1 WASL WIPF3 WLS WNT11 XRCC1 ZC3H4 ZFC3H1 ZNF14
Column: EMS117977-supplement-Supplementary_Data2.xlsx-6235_preselected_GeneSets-Unnamed_296
Caption: run the final BubbleMap analysis, we used a total of 24 selected gene sets (**Supplementary Data 2**)

Genes (297): ABR ACSS2 ADAM17 ADCYAP1R1 ADRA2B AGPAT2 AIM2 ALOX12B AMTN ANPEP AP3D1 APAF1 APLN AR ARL14 ARL4C ATP1A2 ATP5F1A ATP5F1D ATP5MK ATP7A AXL BAG4 BANK1 BCAT1 BCL2L1 BCL6 BHLHE40 BRI3 BTRC C11orf24 C1QBP C1QTNF1 C1RL C1orf210 C3 C6orf120 CA6 CAMK4 CARMIL2 CASP7 CCL1 CCL11 CCL16 CCL23 CCR5 CCT8L2 CD180 CD1B CD2 CD69 CDK15 CEMIP CENPN CEP120 CERS2 CIAPIN1 CLCN2 CLCN6 CLDN18 CLEC10A COMT COX6B1 CPEB1 CPNE6 CPSF4 CREB1 CRIPTO CTSG CXCL1 CYP26A1 CYP2A7 CYP3A5 CYSRT1 CYTH1 DALRD3 DCUN1D1 DCXR DDX17 DDX18 DDX42 DEFA1B DEFB4A DEPDC4 DOCK10 DPF3 DSCAM DST E2F3 ECEL1 ECPAS EDA EFEMP1 EHBP1 EID1 EPHA3 EPO EPOP ETS1 EXOSC5 EZH2 F11R F9 FAM89A FBXL20 FOLR2 FSD1 FZD5 GALNT3 GGA2 GIPR GJA1 GLRA1 GLRX3 GOSR2 GPR42 GZMA HAS3 HAUS3 HCK HELB HEXA HLA-G HOXB3 HPF1 HSP90AA1 IL18R1 IL23A IL32 INSIG1 KCND3 KCNE3 KCNK18 KCNK3 KCTD12 KEL KIF5B KIR3DL1 KLF5 KLF8 KLHL10 KPNA5 LAMA3 LCOR LILRA1 LILRB2 LSM11 MAGI2 MAP1S MCAM MED26 MFSD1 MLEC MLLT3 MPO MRPL30 MRPL40 MRPS10 MXRA8 MYD88 MYH9 MYO1E MYOZ3 NCEH1 NDUFA2 NDUFS4 NDUFV2 NLRP6 NPR3 NPTX1 NUP93 OR52N1 OSBP2 P2RX4 P3H1 PA2G4 PACS1 PAK4 PARP16 PATZ1 PAX4 PDCD7 PDE2A PDLIM7 PDPK1 PEX14 PF4 PGLYRP3 PIH1D2 PKDREJ POU2F3 PPAN PPP1R9B PPP2R5E PRDM16 PRKACA PRKACB PRRG1 PRSS16 PSMA4 PTGER2 PTPN23 PTPRC QRFP RAB13 RAB5B RAB8A RABEP1 RAPGEF5 RASAL2 RBBP7 RFTN2 RFX3 RGPD4 RHOJ RNASEL RORA RPL27 RPL28 RPL37 RPL41 SAPCD2 SAXO6 SCGB2A1 SCIN SCNN1A SERPINA4 SERPINB2 SETD3 SFRP5 SFTPC SHOC2 SLC1A4 SLC24A3 SLC24A4 SLC2A3 SLC4A3 SLC52A3 SMAD3 SMAD4 SNX18 SNX6 SORBS1 SOX14 SOX2 SPEG SPPL2A SPTBN1 SRC SRPX STAC STARD13 STX1A STX7 SULF1 SURF4 SYNPO SYT5 TAF9 TEF TENM1 TGFB2 THBS1 TIPARP TJP1 TK2 TMCO4 TMEM131L TMEM135 TMEM154 TMEM259 TNFRSF9 TNNT3 TNPO1 TRAF3IP3 TRIM8 TRIP10 TRPC4 TSC22D3 TUBA4B TWF2 TXNDC16 UQCRC1 URM1 UTP18 VAMP8 VTN WDR12 WNT6 WNT7A WWOX WWP1 XCL1 XPO1 XRCC4 ZMAT1 ZNF599
Column: EMS117977-supplement-Supplementary_Data2.xlsx-6235_preselected_GeneSets-Unnamed_297
Caption: run the final BubbleMap analysis, we used a total of 24 selected gene sets (**Supplementary Data 2**)

Genes (300): AASDH ABCC10 ABCG2 ABHD2 ACAD11 ACIN1 ACTL7A ACVR2B ADCYAP1 AEBP1 AFF2 AKAP13 AKTIP ALDH1L2 ALKBH5 ANAPC4 ANAPC7 AP1S2 AQP5 AQP9 ARHGAP6 ARPC1B ATP5ME ATP5MK AXDND1 AXL B2M BABAM2 BCL11A BCL11B BCL6 BKGD BLMH BNIP3L BPI BRPF1 BTG2 C1QTNF2 C1orf116 C1orf216 C3orf70 CA9 CACNA1G CCDC71 CCDC80 CCL17 CCN1 CCND3 CCT8 CD44 CD59 CD74 CEACAM4 CEP57 CGN CHRDL1 CIB1 CIMAP2 CKMT2 CLVS2 CNTN2 COPRS CORO2A CPEB3 CPSF1 CRH CRYBB1 CSN2 CSTF3 CXCL9 CYBA CYLD CYP3A4 DAB1 DHRS7 DLG4 DNASE1L3 DTX3L EBP EFEMP1 EGR1 ENO1 ERCC1 ETS1 EZR F2 FAF2 FAM149A FAM180A FAM216B FGF1 FGFR2 FOSB GAB2 GABRA4 GALC GAS6 GATA1 GBF1 GFER GGNBP2 GIPC2 GLRB GLS GMIP GNA15 GPI GPR160 GPR27 GRHPR H3C2 HBA2 HDX HEXB HIVEP2 HPRT1 HS3ST4 HSD17B8 HSPD1 HTR4 HTRA1 IFITM3 IGSF5 IKZF2 IL4R INHBB IREB2 IRX3 ISG15 ITGA2B ITGA6 JUP KANK1 KCNK16 KIF27 KIFAP3 KIT KLF2 KLHL6 KRT38 LAMC1 LAMTOR5 LGI1 LGMN LRIG1 LRRC27 MED14 MED17 MEF2C MNT MPND MRRF MST1R MTG1 MTREX MTX1 MYL9 N4BP1 NASP NAV1 NCKAP1L NDUFAB1 NDUFB3 NDUFV2 NEK6 NEUROD6 NFATC2IP NFIL3 NKAP NLRP10 NLRP3 NOL11 NOS3 NOVA1 NPAS4 NPSR1 NR3C2 NRG1 NUDT15 NUP98 OR1J2 OR4D5 OR4F5 OSBPL11 OSTC P2RX7 P3H2 PACS1 PAM PCBP2 PCLAF PDE7B PENK PEX11B PFN1 PGM2L1 PHLPP2 PLA2G4A PLA2G6 PLEKHA1 PLEKHA4 PNKD POLR3F PPM1B PRDX2 PRELID1 PRKAG1 PROX1 PSEN1 PSMA1 PSMD12 PSME4 PTN RAB6A RAD54B RALYL RBBP8 RER1 RHOB RIF1 RIGI RINL ROBO3 RPL32 RPL7A RUFY3 SACK1D SDC1 SDHAF2 SEC23A SERPINB3 SERPINB6 SGCE SGK1 SH3D19 SHANK3 SHMT2 SIRPG SKAP2 SLAMF7 SLC12A5 SLC22A17 SLC25A1 SLC25A12 SLC25A15 SLC25A21 SLC27A1 SLC31A1 SLC35B3 SLC43A2 SLC6A9 SLIT3 SMC4 SMIM7 SNRPF SORT1 SPIRE2 SPRN SRPK2 SRRT STIP1 STRIP1 SYT15 TAB2 TAF7 TBXA2R TEC TEKT4 TFPI TGFA TMEM97 TNFSF13 TNFSF14 TOMM34 TOMM40 TP53 TRDN TRIM23 TRIM32 TRIM44 TRIM47 TSPYL2 UBE2C UBE2N UQCRFS1 USP11 VCL VEGFA VGLL4 VPS25 WFS1 WIPF2 WSCD2 WWP2 YWHAB ZFPM2 ZNF106 ZNF33B ZNF35 ZNF385A
Column: EMS117977-supplement-Supplementary_Data2.xlsx-6235_preselected_GeneSets-Unnamed_298
Caption: run the final BubbleMap analysis, we used a total of 24 selected gene sets (**Supplementary Data 2**)

Paper: PMC7610367 (part 15 of 42)
